Paper: PMC5732960
Gene lists read by software from the paper's tables and supplementary files (Rummagene). Names were converted to human gene symbols, whatever the organism studied; row order is not kept.

Column: Table_2.xlsx-Table_S2-Unnamed_9
Caption: Click here for additional data file
Genes (88): STAT5B, NCOR1, NRAS, PHF6, KLHL6, CARD9, RET, JAK3, EPHB1, TET1, PIK3CB, IL7R, GNAS, BCL11B, NOTCH1, GATA2, TET2, XIAP, RNF43, IMPDH2, SMARCA4, KDM5C, AXIN2, HPS5, SETD2, JAK1, NFIB, HNF1A, DDX3X, UGT1A1, EP300, PMS2, TSC2, BLM, ARID2, DNMT1, ARID1B, FANCE, NIPBL, RAC1, CHD9, U2AF1, H3-3A, CREBBP, NPM1, SRSF2, CDK12, RUNX1, PTPRD, SH2B3, APC, KIT, C1QA, KCNU1, RIT1, NF1, CNOT3, NT5C2, WT1, MLH1, FAT1, EZH2, INPP4B, TFE3, TRIP11, AXIN1, SMC1A, CHD3, CNTRL, KRAS, IDH1, SETBP1, H3C2, DNMT3A, PAX5, TP53, GATA1, PTPN11, DICER1, FBXW7, PRF1, CEBPA, ERBB4, SDHC, PTEN, MED12, FLT3, NOTCH2

Column: fped-05-00265.nxml--Alteration
Genes (6): NPM1, CEBPA, IDH1, STAT5B, NT5C2, IKZF1

Column: fped-05-00265.nxml--Gene
Genes (8): RET, PMS2, XIAP, TP53, RUNX1, C1QA, SDHC, GATA2
